Paper: PMC12678316
Source: Rummagene, which extracts columns of genes from supplementary tables. Genes are given as human symbols even where the study used another organism, and not in the table's order.

Column: Table1.docx-0-Unnamed_0
Genes (11): AKAP12 CLMP DYSF FZD10 GAPDH LOXL2 MEDAG NID2 PARP9 THBS2 VCAN
